Paper: PMC12447423
Gene lists read by software from the paper's tables and supplementary files (Rummagene). Names were converted to human gene symbols, whatever the organism studied; row order is not kept.

Column: main.nxml-Table_2-Gene
Genes (23): ATM BRAF BRCA1 BRCA2 BRIP1 CHEK2 EGFR ERBB2 ESR1 EZH2 FGFR3 IDH1 IDH2 KIT KRAS MET MLH1 NF1 NRAS PALB2 PIK3CA TSC1 VHL

Column: mmc1.docx-6-Gene
Genes (20): AR ATM BRCA2 CHEK2 EGFR FANCA FGFR3 GNAS IDH1 JAK2 KIT KRAS NF1 NOTCH1 NRAS PALB2 PIK3CA PTEN TP53 VHL

Column: mmc1.docx-8-Gene
Genes (6): BRAF EGFR JAK2 KRAS PIK3CA TP53

Column: mmc1.docx-9-Gene
Genes (84): AKT1 AKT2 ALK APC AR ARAF ARID1A ATM BRAF BRCA1 BRCA2 BRIP1 CCND1 CCND2 CCNE1 CD274 CDH1 CDK12 CDK4 CDK6 CDKN2A CDKN2B CHEK2 CTNNB1 DDR2 EGFR ERBB2 ESR1 EZH2 FANCA FBXW7 FGFR1 FGFR2 FGFR3 FGFR4 GATA3 GNA11 GNAQ GNAS HRAS IDH1 IDH2 JAK2 JAK3 KIT KRAS MAP2K1 MAP2K2 MET MLH1 MPL MSH2 MSH6 MTOR MYC NF1 NOTCH1 NPM1 NRAS NTRK1 NTRK2 NTRK3 PALB2 PDGFRA PIK3CA PMS2 PTEN PTPN11 RAD51C RAD51D RAF1 RB1 RET RHOA RIT1 ROS1 SF3B1 SMAD4 SMO STK11 TERT TP53 TSC1 VHL
